Paper: PMC10641761
Source: Rummagene, which extracts columns of genes from supplementary tables. Genes are given as human symbols even where the study used another organism, and not in the table's order.

Column: main.nxml--Protein_Name
Caption: EFNA1, REG1B, and matrix metalloproteinase [MMP]3 were significantly associated at FDR <0.05 with IHD (**Table 2**)  Genetic Information and Key Findings in CC4D and Downstream Analyses for Proteins Associated With IHD in Europeans and ChineseP ValueFURINPCSK9CCDC97IL6RBCAMCOL6A3LTBP3ZFPM2ITIH3MMP3ASGR1SCARB2RARRES2F2RTINAGL1CX3CL1CELSR2MAN2A2EIF2B2ABORNA5SP69TFPICCL17JMYREG1BEFNA1DEC1
Genes (24): PCSK9, PGF, RARRES2, CCL17, FURIN, EFNA1, F2R, CX3CL1, TINAGL1, TGFB1, ITIH3, BCAM, LTBP3, MMP3, ANGPT1, TFPI, OBP2B, IL6R, REG1B, SCARB2, ASGR1, COL6A3, SORT1, TNC

Column: main.nxml--Gene_Name
Genes (27): ABO, TBXT, ITIH3, OCA2, MAN2A2, TFPI, ASGR1, MMP3, EFNA1, CELSR2, SCARB2, BHLHE40, CCL17, BCAM, CX3CL1, LTBP3, JMY, COL6A3, RARRES2, ZFPM2, F2R, FURIN, CCDC97, REG1B, EIF2B2, IL6R, PCSK9

Column: mmc1.docx-3-eTable_4_Mean_SD_levels_and_hazard_ratios_SE_for_IHD_for_361_significantly_associated_proteins_1
Caption: Members of the China Kadoorie Biobank Collaborative Group are shown in the **Supplemental Appendix**  Supplemental Material
Genes (179): LGALS3, STK4, IL18, SPINT2, TNFRSF11B, NECTIN2, CD40, TNFRSF14, SERPINE1, CLEC7A, CXCL10, CXCL3, TNFSF13B, HPCAL1, RNASET2, ITIH3, CEACAM21, TNC, CCL23, APLP1, CLIP2, CD276, CSTB, WNT9A, CXCL16, MPIG6B, PGF, LAMP3, PI3, SPON1, LAMA4, MCFD2, SPON2, CRX, IGSF8, ACTA2, IL24, SPARCL1, AGRN, IL6ST, COL6A3, PREB, NPPB, ANGPT1, CLEC1A, VWF, SCGB1A1, GPNMB, CCL17, TINAGL1, MATN2, MLN, IL2RA, TYMP, BCL2L11, ANGPTL4, PRSS2, PLA2G4A, SPP1, LILRB4, TGFA, FAM3C, PRDX5, TFPI, ATP5IF1, ADAMTS13, REG1A, VEGFD, NID1, CKAP4, CEACAM8, TIMP3, PDGFB, ICAM5, LGALS9, CXCL1, GDF15, CDH2, ANGPTL1, RARRES2, HLA-DRA, SPINK4, CCL28, SMOC2, IL6R, CXCL17, EGF, SELP, REG3A, IL15, TNFRSF11A, REG1B, CLEC5A, IGFBP7, COLEC12, PCSK9, AHCY, CXCL5, IL6, IGFBP2, THPO, HLA-E, CST3, FSTL3, CD59, TFF2, SERPINA11, CCL25, SCARF1, TIMP1, LDLR, CST7, STX8, CCL7, COL9A1, GOPC, CCN2, HSPG2, CD70, TGFB1, NPDC1, CA13, SLC39A5, TNFSF13, VEGFA, METAP1D, PLXNB3, IL33R, PLAUR, ANGPTL3, UMOD, ICAM3, CDSN, CD40LG, LAIR1, BTN2A1, TNF, CCL27, MMP10, PTGDS, LILRB1, CXCL9, PRKAB1, LTBP2, FABP4, NUDC, AOC3, CEBPB, MERTK, LGALS1, LACTB2, CLUL1, ITGB1BP2, RETN, PPP1R2, CCL13, IL7, MGLL, COL18A1, LY6D, LAT, ANG, PDGFA, MMP1, TFF3, F2R, SORT1, IGFBP6, CD83, TREM2, KLRD1, BTN3A2, PLIN3, ESAM, CCL18, CCL5, TNFRSF4, CCL14, COMP

Column: mmc1.docx-3-eTable_4_Mean_SD_levels_and_hazard_ratios_SE_for_IHD_for_361_significantly_associated_proteins_8
Caption: Members of the China Kadoorie Biobank Collaborative Group are shown in the **Supplemental Appendix**  Supplemental Material
Genes (179): IL1RAP, PIGR, FCER2, GCNT1, FCRLB, TNFRSF1B, RSPO1, IL1R1, PRTG, ENTPD2, DBI, MSLN, DKK1, MDGA1, TMSB10, LGMN, MPI, AREG, SPARC, CEACAM3, CCN4, CLEC14A, BAMBI, CNTN5, ATOX1, TAFA5, SEMA4D, NID2, FAM3B, SERPINB9, ADAMTS15, JAM2, KLK10, PDCD1LG2, FABP5, CLEC1B, OGN, EGFL7, CD207, OBP2B, NOS1, SERPINB6, TRIAP1, IGF1R, CPXM1, HBEGF, FKBP5, SLAMF8, PTPRN2, MSRA, VEGFC, RTBDN, CD164, RBP5, CRTAM, CNPY4, EDA2R, TNFRSF10A, HAVCR1, WFDC2, DSG4, TNFRSF10B, C4BPB, CST5, EPHA2, IGFBP4, CD38, TFPI2, TBCB, NBL1, ULBP2, KIR3DL1, MDK, SNCG, GFRA1, DPY30, SUMF2, EFNA4, GDNF, CEP20, NTF4, XCL1, MFGE8, RAD23B, AFP, HGS, CD99L2, DAB2, LRRC25, EFNA1, CLEC6A, NPPC, CD74, TNFRSF19, TXNDC5, NUCB2, BTC, CFC1, TGFBR2, TNFRSF1A, BCAM, CALB1, HSPB6, RSPO3, F11R, SCRN1, ADM, CD300E, KLK11, LTA4H, ITGA5, VWC2, PIK3IP1, CDKN1A, CD99, ASGR1, TNFSF12, HNMT, NDRG1, NEFL, GOLM2, IQGAP2, MESD, LAYN, SMOC1, CRIP2, SCARB2, DRG2, FUT8, TNFRSF12A, PSMA1, EIF5A, SORCS2, FGFBP1, MSR1, STX4, CLMP, SCG2, FABP1, CAPG, ACVRL1, SERPINA9, TNFRSF9, VSIG4, MMP3, P4HB, DKK4, DCBLD2, PDCD1, PVALB, CD302, LIF, CCN5, TNFRSF6B, ANGPT2, CD300LF, NGF, PPM1A, APP, RELT, PPP1R9B, FXN, LTBP3, KLK13, TNR, NINJ1, TBCC, CX3CL1, MMP12, CCL8, MAVS, CDNF, FURIN, FGF23, SPINK1, F3, AMBP, EIF4G1, MANF

Column: mmc1.docx-7-eTable_8_Results_of_phenome-wide_association_studies_for_13_candidate_causal_proteins
Caption: Members of the China Kadoorie Biobank Collaborative Group are shown in the **Supplemental Appendix**  Supplemental Material
Genes (6): PGF, FURIN, SORT1, EFNA1, F2R, TFPI

Column: mmc1.docx-8-eTable_9_Specific_phenotypes_identified_from_single-gene_KO_mouse_models_for_individual_proteins
Caption: Members of the China Kadoorie Biobank Collaborative Group are shown in the **Supplemental Appendix**  Supplemental Material
Genes (10): F2R, ASGR1, FURIN, OBP2B, REG1B, TNC, ANGPTL1, EFNA1, TFPI, PGF
